Paper: PMC11343561
Source: Rummagene, which extracts columns of genes from supplementary tables. Genes are given as human symbols even where the study used another organism, and not in the table's order.

Column: NXG-2023-000307.nxml-Table_2-Gene
Genes (25): CLCN2 CLN3 ERCC8 FIG4 RNASEH2C MT-ND3 ARSA TPP1 MFSD8 GALC MLC1 CLN5 L2HGDH ALDH3A2 ABCD1 GJC2 LYRM7 PLP1 POLR3B SUOX CSF1R CYP27A1 HEXA CLN6 SLC17A5

Column: NXG-2023-000307.nxml-Table_3-Gene
Genes (11): PDSS2 DEGS1 CLN6 POLR3A TUBB4A GALC PI4KA TPP1 ARSA ABCD1 MOCS1

Column: NXG-2023-000307.nxml-Table_4-Gene
Genes (15): MSTO1 IBA57 EIF2B3 IDUA POLR1C PEX1 GJC2 SGSH CLN8 POLR3B OPA1 CSF1R ISCA1 GJB1 COQ2
